Source: Rummagene, which extracts columns of genes from supplementary tables. Genes are given as human symbols even where the study used another organism, and not in the table's order.

Genes (15): RPL27 RPL36 RPL28 RPL41 RPL35 RPL37 RPL38 RPL34 RPL23 RPL29 RPL26 RPL32 RPL24 RPL39 UBA52
Column: ijerph-16-04007.nxml--Code_1
Caption: nodes and 76 arches. The details of the network are presented in Appendix A, **Table A1**  Road segment data from case study 2L23L24L25L26L27L28L29L30L31L32L33L34L35L36L37L38L39L40L41L42L43

Paper: PMC6843944
